Paper: PMC5538434
Gene lists read by software from the paper's tables and supplementary files (Rummagene). Names were converted to human gene symbols, whatever the organism studied; row order is not kept.

Column: supp_gad.296640.117_Supplemental_Table_S2.xlsx-S2C-Table_S2C_Ovelap_of_MDSC_genes_with_PRKCI_high_vs_low_expression_analysis_from_TCGA_patients_mRNA_profiles
Caption: Supplemental Material
Genes (38): STAT5A, CXCR4, CD80, CCR2, IDO1, IL4R, CD14, CSF3, S100A9, CXCL8, ARG1, FOXP3, CSF2, CSF1R, PTPRC, S100A8, ENTPD1, CXCL12, ITGAM, IL10, STAT1, ITGAX, FUT4, NOS2, CEACAM8, TLR4, CD34, ANPEP, TGFB1, TLR3, CD274, CD33, TNF, STAT3, CXCR2, CD38, CCL2, PDCD1

Column: supp_gad.296640.117_Supplemental_Table_S1.xlsx-S1A-Table_S1A_Genes_up_regulated_in_PRKCI_expressing_tumors_comparde_to_normal_FT_tissue
Caption: Supplemental Material
Genes (705): DSP, ZDHHC9, NBEAL2, STING1, IL1A, ANKH, C1orf116, CSF3, EFHD2, CXCL2, ADAMTS4, CXCL16, TXNRD1, NT5E, IPMK, TTC7A, TMEM63A, MAPK13, HK2, ITLN1, ASPRV1, MX2, MMP12, HPSE, SEMA4A, SCAMP5, TAGLN2, MICALL2, DENND3, GLIPR1, SLFN5, ABTB2, SPINT1, STAC, ARID5B, ITPR3, IKZF1, DDIT4, STX19, RASSF7, GADD45G, SOCS3, CTSC, PERP, TSPAN33, IL23A, GALNS, OASL, SNAI1, RGS16, IER2, LPCAT4, ZFAND2A, LDLRAP1, SPRR1A, PLSCR1, ESM1, CLEC4E, EAF1, ITGAX, FES, ARHGEF16, DMRTA2, CHFR, OTUD3, SYNGR2, TBC1D10B, PIEZO1, LGI2, LAMA3, PLOD1, SRGN, PLAC8, ETNPPL, FRRS1, SCIN, SLCO1A2, SPHK1, CH25H, IER3, IFNGR2, MSX2, TUBA4A, CCL3, BSPRY, BTBD19, PLK3, SOWAHB, EGLN3, OSMR, PFN1, CERK, CXCL1, FOS, STAT2, INCENP, MAL, PDE12, C6orf132, IL3RA, CD274, SYNE4, C20orf144, UPP1, CLIC1, PFKL, SLC20A1, GRN, IQGAP1, ESRRA, ARHGEF2, TRPV4, CHPF2, SLC16A3, CDKN3, PARPBP, PTPRJ, PLEKHG6, SLC52A3, MAB21L3, TOR3A, IL1RN, COL7A1, TCIRG1, SLC15A3, BCL2L1, P4HA2, INPP5D, SLC2A1, CCDC88B, MMP13, TMBIM1, MMP10, IL6, MUC4, RAB15, ARPC4, SERPINB7, ELL2, JUNB, MVD, UAP1L1, IL18R1, CHD7, EVA1A, PIK3CB, N4BP1, GLTP, ZC3HAV1, TRPV6, VASP, NFKB2, IFNLR1, FAM20A, SOX11, SESN2, HLA-B, OAS3, NFKBIA, LAD1, SH3BGRL3, KLF5, CDC42EP2, IFI30, FMN1, CADM4, TMEM79, ATP2C2, ST14, S100A14, ELF5, CASP4, PLEKHM1, GUSB, CX3CL1, LTBR, EPHB3, MAP2K3, TGFB1, PI4KB, COXFA4L3, CDT1, ANKRD37, APOL5, CLEC5A, PCDH1, RRM2, ZBTB7A, FYB1, RIPK4, IL1R1, VILL, SDCBP2, PDGFB, CLN3, MAPK6, ANXA4, PGCKA1, CD300LF, SPP1, OCIAD2, CD14, GIPC1, ISG20, CAP1, KLF3, KLF4, TUBA8, GLA, CLDN23, PCLAF, TACC3, FGD6, CXCL6, JUP, PRR13, GJB3, NOCT, ATP6V1B2, PPP1R3B, KCNN4, MAP3K9, CMTM6, LIMA1, CNNM2, P2RY13, PKIB, KRT17, LTF, GPR4, PLEK2, NAV1, ST6GALNAC2, NOTCH4, NIBAN2, TMEM87A, IFITM1, RASSF1, NHSL3, MMP14, PGD, MBNL3, MACC1, TAP1, TMEM54, WNT7B, DUSP6, LTBP2, GRB7, LRG1, ADAMTSL4, PCDH8, LAMB3, PLA2G7, FBXL5, ZNF408, GMIP, GMPPB, FCGBP, TNFAIP2, TMEFF1, IMPA2, CXCL8, CCN2, LTB, TAOK3, GNS, SYT8, BCL3, RCC2, DRAM1, LCN2, MALL, ATG9B, PARP10, OVOL1, SERPINE1, DNAJC5B, ABHD1, NCF4, SLC39A14, DLX6, SNAPC1, HK3, TRIM25, GIPC2, PADI4, CCDC86, SORL1, IER5L, PRKAB1, BHLHE40, SLC44A4, SLC38A6, SERINC2, LAMC2, ARHGAP11A, SEMA3F, FUCA2, RNPEP, NIPAL2, BID, IFFO2, TLR6, GBA1, ACER3, DDX39A, CAPN1, ALDH1L2, PDLIM5, MS4A6A, HBEGF, EPSTI1, LIMD2, CDCA8, KRT7, PLEC, CDC42SE1, CRYBG2, NFKBIZ, CFB, CSF2RB, CDC25B, MPZL2, RUSC1, TRIM47, MYH9, SPDL1, E2F2, TMEM213, CD24, DUSP16, CASP1, ZMYND15, PKP3, ABR, PLA1A, CLEC6A, CP, ZCCHC2, NXN, TNFRSF21, CXCL3, ELF3, PRKCH, ORAI1, WDFY1, FBLIM1, C1GALT1, C15orf62, YRDC, NOC4L, UBD, PLEKHA2, SEMA4D, SHKBP1, GPR39, EIF2AK2, TTC39B, NUP210, BASP1, CDKN2A, SWAP70, S1PR3, BST1, PTPN1, NECTIN4, EPS8L1, SHCBP1, ANKRD22, GRPEL2, WFDC2, TNFAIP3, GPR137B, DBF4, PTGS2, HSD11B1, PWWP2B, NEDD9, MAFF, CORO1C, LGMN, OAS2, SH3PXD2B, RIPK3, PSD4, MGAM, CDC20, ARF6, CDH1, RNF186, IQGAP3, TNIP1, CTTNBP2NL, BIRC3, NEU1, VCAM1, FAM171A2, LITAF, DEFB1, PCDH19, PAK1, FAM3D, RELB, PPM1J, PROM1, APOBR, DEF6, CHAF1B, PLIN2, VAV1, PLAUR, ZNFX1, IRF7, MUC1, PMEPA1, GPRC5A, PITPNM1, TBC1D1, PLEKHF2, PGM2, VEGFA, PLCG2, OCEL1, USP18, PDZK1IP1, CTSA, RNF149, TIRAP, LIPK, ITGB4, KCNJ15, MMP8, RCC1, PARP14, TRAF3, ADM, PLEKHG1, VPS18, TENT5B, GCNT2, PKM, TGM1, PKD1L2, TMEM252, SLC44A2, LRRC59, RPS6KA1, SLC5A9, PLK2, PRRG4, B4GALNT1, GJB2, LASP1, IL36A, TTC9, F2R, APLN, PARP9, DCK, RAB11FIP1, ERO1A, TMCO4, ALKBH5, ZDHHC18, ZBTB42, TTYH3, PGLYRP1, SLC7A7, MYD88, COTL1, HK1, TFRC, GRHL1, B4GALT6, PGS1, CLDN7, MVP, SSH3, CTSD, VWA2, CTSZ, ENTPD3, CHI3L1, ATP13A4, HOXB4, ST3GAL1, TIPE1, SAMD9L, IL36G, SFTPD, IGF2BP2, NFIL3, STEAP1, HOXB2, NOTCH1, ROR2, PDE4B, EPN3, S100A8, TMEM40, IL1R2, C6orf141, SLC66A1, GALNT12, TEDC1, JAK3, BIRC5, HILPDA, TK1, CEACAM1, B3GNT3, NLRC5, PMAIP1, EPHB2, GUCA2A, MCUB, H6PD, SCNN1B, VASH2, CXCR4, CCL2, SCNN1G, LGALS3, TPBG, TRAF1, SLC26A4, ATP6V1A, ITGB6, SLC39A4, TLR1, ITGA5, PFDN2, GK, IL1B, KCTD20, CAPG, UBE2L6, TMPRSS4, SPNS2, APBB3, PLCD3, SLC2A6, STK38, PREX1, OSTF1, PXN, SACK1H, CREB3L1, AP1B1, CEBPD, RGS1, ATP2B1, PIGR, VMP1, SMOX, DAO, GRINA, GSTO1, L1CAM, HAVCR2, AVIL, CCL7, PLK1, BAK1, STAT3, PSMB8, LY6E, SPRR2F, RRBP1, UBA7, MROH1, CXCL10, GALNT6, SERPINA3, OPTN, B4GALT3, ANXA1, MBOAT1, RHOF, NFKBIE, CA2, R3HDM4, LAPTM5, SPTLC2, FNIP2, SLCO4A1, P2RY6, RIN1, HMMR, MUC20, MISP, RDH10, PIK3CG, FAM20C, C5AR1, TSPAN1, PI4K2B, CYBA, COL8A1, FAM241A, DTX3L, CLDN4, NUSAP1, BTG2, ZBP1, BICDL2, UPK3BL1, CD276, LAMA5, MAL2, RELL1, NCAPG2, ELK3, STAP2, TBC1D9, ARAP2, SCYL2, SLFN13, XPNPEP1, IKBKE, PRSS22, HELZ2, PADI1, TNFRSF12A, TBC1D2, CGAS, SCARA3, IL18RAP, TMEM125, PEDS1, ARG1, SLC16A6, PIK3AP1, RCAN1, ICAM1, EPHA2, PTBP3, BAZ1A, LACTB, CMIP, PPM1H, RFLNB, S100A9, RASSF6, SLC16A14, HCAR2, SKAP2, ABCC4, GGT1, NABP1, LRRFIP1, FURIN, CEP55, IFIT1, PTRH1, SH3BGRL2, CXCR2, CNKSR1, UBTD1, DGKZ, DLX5, CCR1, CASP8, KIF20A, FAM107B, IL13RA1, RSAD2, PARVG, CEMIP2, CERS3, KIF21B, TRIM15, TRIB1, TINAG, ARID5A, TRIM10, CCNE1, TACSTD2, SPECC1, ATP10B, HOOK2, SDC1, VWF, C1orf21, CBLC, CA13, EYA2, HASPIN, MOCOS, GPR35, FMNL3, ZNF750, CKAP4, SH3BP2, ADAM9, GPI, C19orf33, ARL4C, MGAT4A, FOXC1, HNF1B, TLR2, ZC3H12A, MLKL

Column: supp_gad.296640.117_Supplemental_Table_S1.xlsx-S1B-Table_S1B_Genes_down_regulated_in_PRKCI_expressing_tumors_compared_to_normal_FT_tissue
Caption: Supplemental Material
Genes (1146): HDGFL3, TASP1, DNAJB13, FKBP3, CLDN22, ATG10, UPK1A, NDUFA1, LIPT2, TMEM230, PDP1, ASIC2, ARMH4, TMEM107, HADHA, NDRG2, TSC22D1, GATD3, EFCAB10, TMEM205, CFAP126, C11orf16, LY6H, IFT43, FAM13A, IGIP, FAHD1, LETMD1, SCAPER, SAXO2, SLC4A3, NUBPL, KCNK2, MYOM1, TEKT4, HEY2, GSTT1, RBPMS, C12orf57, MTFP1, TUT4, ARL4A, MISO1, GLO1, TMEM232, HOATZ, ODAD2, PELI2, C22orf23, FAHD2A, RERG, ZNF644, DCDC2, RAI2, SDHAF4, DCAF4, NRCAM, SCRN3, GJA1, TWSG1, PCCA, ZSCAN26, NDUFAF1, CC2D2A, CIBAR1, TMEM47, RETN, PACC1, SPINK4, DZIP1, TLCD1, TMTC1, PRKAR2B, MORN1, HSD3B2, GSTZ1, PPP1R26, PTPRD, GREB1, TGFBR3, ATP1B2, ZNF474, CERS4, GPRASP3, EEF1AKMT2, GLT8D1, ENKUR, QDPR, NDUFB5, IFT88, MRPL58, TENM4, FAM171B, TMEM218, CCDC30, CCDC62, DOCK9, ARSB, EVC2, OTUD1, NDUFV2, SSBP2, TATDN3, FGF13, DNAJC15, CDKL4, KHK, OMD, SNAP91, UBXN10, ADIPOQ, ZBED3, TM4SF1, MORN2, TMT1A, SFT2D3, TMEM216, OGN, FOXJ1, AKR1C3, GSN, KCND2, DNAJC19, BBOX1, SPMIP6, CFAP43, CFAP96, SUB1, CAPS2, FAM120AOS, AGT, TMEM255A, PIGP, BAMBI, KLHL23, TIMM21, CBS, CFL2, DERL3, CPE, LBX2, STMND1, PPP1R3C, CD151, ENPEP, MYG1, MLF1, GRTP1, GNG13, NDUFC1, NME3, JAKMIP3, NLRP14, GUF1, ERICH2, FOXP2, ZNF383, SNCAIP, SLC38A5, ARL13B, ALDH1A1, BMP2, SEMA5A, PCP4, MDH1B, TRIL, RTL8A, IDH1, ATF2, NDUFB11, EID1, PSD, CAV1, BCL2L10, RASL10A, CFAP57, ETFDH, SNAPIN, DPY30, MPDZ, ECHS1, MN1, RASGRP3, GPX7, HSD17B1, METTL23, SLC16A9, QPCT, COX7A1, ABHD4, PRLR, TLE6, ZBED5, PDGFD, BCKDHA, SHISA6, RABAC1, CFAP68, CACNA1A, ARHGAP18, KCNU1, BBS4, PINK1, SLC1A3, SDF4, FDXR, MTLN, CHCHD6, IL20RB, EVI5, DIPK2A, HIBCH, NINL, TMEM100, PRDX3, SESN1, OVCA2, DLEU7, TEF, TDRP, HSD17B10, TFPI, GREB1L, FADS2, UCHL1, KHDRBS3, ZNF667, ST7L, UBE2N, ZC3H6, CIMAP1B, ZNF814, STAR, BACE2, P2RY14, KLHL7, ARHGAP28, SH3BGR, CHURC1, FAM216B, AOX1, FUNDC2, COA8, ZG16, CFAP161, DGUOK, SPACA9, CFAP95, CLEC10A, ALDH5A1, LOC728392, ZNF449, RECK, STAG2, CRIP3, SOD1, MAGED2, SIAE, PSEN2, ZNF711, CMA1, SAXO4, EPHX1, CLDN15, PPM1E, NAP1L5, CD200, TCEAL1, LIPT1, CYP2B6, NDUFAF3, CIDEC, DIABLO, SMIM5, TST, TTC16, IMMP2L, SPAG6, OPLAH, SNTG2, SDHA, DNAAF19, DNAI3, MAPKBP1, AQP8, TTC29, MRAS, MICOS13, FGF1, NR5A2, PYROXD2, TRIM62, NFIA, ATP13A5, POGLUT3, CFAP299, KANSL1L, LASP1NB, TOM1L1, MINDY4, FXYD1, SMIM26, TCAF1, SLC25A18, UQCC3, GPRASP1, CCDC39, ATP6V1C2, GAS2, KBTBD3, ID4, DNAH12, HOXD4, NDUFS4, B4GALT4, RSPH9, HOXC8, TRIM32, IRS1, ECI2, AK8, TANC2, IFT81, CLXN, TMEM86A, GRHPR, BEX2, NDUFA5, DNAH2, SFRP4, TSPYL4, PDIA4, NET1, COMMD1, CIDEA, ANKRD46, ITIH2, ATP5MF, SMIM8, NR1D2, MAGED1, KCNF1, FLRT1, CALHM5, CSRNP3, LGR5, SOX12, ZNF569, ANGPTL1, KCNMB1, ESR2, CFAP52, PFDN5, RDX, MARK1, ZNF672, MAOB, IFT57, IFT38, FAM241B, ZNF275, ZMAT1, APOA1, LYRM2, ALKBH7, MSRB3, SRBD1, CAMTA1, LRRC34, MAOA, RFPL4A, TRPC3, MEX3C, SCN7A, PDLIM4, GATB, PJA1, CCDC141, CCDC107, THUMPD2, IRAK1BP1, FBXO21, SMPX, COMMD6, CST8, SPAG8, LRRC2, RHBDL1, CCDC40, LRRN1, FHIT, WASF1, IRX5, SRSF7, ZFPM2, RCN1, RAB33A, LIAT1, NT5C3B, FGGY, NAP1L2, GPR155, ACTR6, DNAJB4, VXN, PCBD2, NAP1L3, TSPAN2, CFAP36, AS3MT, CDHR3, KCNH2, APOC3, CIMAP3, GTSF1, TMEM35A, ACOT13, FMN2, CFAP45, ECHDC3, GHRH, AKR1E2, RIMKLB, MGST2, ZBTB8B, NEGR1, ITPR1, GPAM, ORC3, TCEAL8, SCAP, AP1S2, SSPN, CCDC157, TSR2, TCL1A, HPGDS, MMRN1, CCDC17, GPM6A, PRRG3, CFAP70, ANAPC13, RPP25, EHBP1, KLHL13, RPS6, OOEP, RHEBL1, MAGI2, ADGRG2, IDH3G, NDUFB2, SORBS2, ACYP1, GLI1, LTBP4, CA3, RSPH14, B3GALNT1, TCF23, SEC14L3, FH, DNAI4, ENHO, MYL4, ISOC1, CHEK2, IFTAP, CITED2, FAM107A, SFXN4, DNAAF11, PM20D2, TRIB2, PLXDC2, ZP2, FERMT2, HADH, RIIAD1, LDB2, FGD1, ZNF551, SMIM1, TTC23, GLB1L3, NDN, ZNF799, NPPC, TSPYL5, BCL11A, CCDC181, MYOC, MGARP, ABLIM1, SENP7, SYNM, BICD1, UPK3B, PADI6, BKGD, MCF2, SDHB, CDPF1, BDH2, ELOVL6, TRPC4, ACAD11, ZC2HC1A, SDSL, ZMYND12, ZNF23, CYB5A, INHA, OGFOD3, ZDHHC2, ADIG, CHP2, MCEE, PPP1R36, PCDH18, REEP1, TSHZ1, MGMT, CFAP184, NR0B1, CCBE1, BCKDHB, SARAF, YPEL2, CFAP276, ENOX2, CFAP263, PCMTD1, ZMYM4, DNAJA4, IFT74, MRPS31, LAPTM4A, PGBD5, CA14, MBLAC2, TNNI3, ALDH6A1, ABI2, DPF3, TXNIP, CHST4, MPPED2, GNB5, SMARCAL1, MYBPC3, ABCG2, NDUFA7, SMARCA2, RARRES2, RBBP6, PPP2R2C, PABPC4L, HTATSF1, TSLP, MPP3, CYP27A1, EFCAB12, NOP10, ZSCAN18, CAT, SLC7A4, KCNAB1, LYRM4, PHPT1, MCRIP2, AMHR2, IFT25, EFHC1, SYT7, HOXC6, SDC2, OOSP2, DNAI2, DYNLT4, POLR2I, CAVIN2, OSCP1, NR5A1, FRAS1, ACADM, CALR3, OVGP1, NXNL2, ZHX1, TSEN2, ARL3, HPGD, TM4SF5, AAMDC, SS18L2, IGDCC4, PLXNC1, IFI27, LRRC23, DMD, PKIA, B9D1, RSPH10B2, BCHE, ARMCX5, BBS1, PRKD1, BBS2, CYP2S1, ARL6, RPGR, DPYD, RMDN2, CRY2, C2orf42, NDUFA6, GPRASP2, TAF9B, SVIP, DEFB119, MYL9, SMIM14, DNALI1, RPL22, DHH, CALML4, HSD11B2, TUBGCP5, FBXO16, PLEKHA8, DYNC2LI1, SPAG1, GATA4, REN, MCCC1, COASY, SLC25A23, SMOC1, IFT20, CACNA2D1, PLIN5, COBLL1, MSRB2, WDPCP, RSPH4A, SEMA3C, SGCB, MTERF3, SLC47A1, SYNPO2, SMIM11, NEO1, ABCA5, DBP, KCTD2, SYTL4, ZFYVE21, PABIR2, RPL5, ZEB1, MBOAT2, SPA17, ELMOD1, LYPD6, UMODL1, BMPR1B, SPATA24, DMAP1, IFT54, MNS1, DYNC2H1, ZNF35, DDIT4L, ADCK5, PTS, TSNAXIP1, METAP1D, PECR, STBD1, INHBB, PIH1D2, IRX3, CRISPLD1, TMEM184C, PRKRA, CYP2E1, NAALAD2, COX6B2, TPPP3, HYCC2, STK26, POP4, SMOC2, ECHDC2, PDS5B, RSU1, MGST1, TP53INP1, TPD52L1, PTGR3, SLC26A7, NDUFAF2, OSGEPL1, ELOVL2, DTYMK, PDCD4, VIT, FYN, SMO, FOXL2, CFAP300, INTS6L, NCKAP5, KITLG, TEKT1, NME5, CNPY2, ZC3HAV1L, ABCD2, AKAP14, RETSAT, PPP2R2B, FAM47E, ATP6V0E2, AK7, ZNHIT6, CFAP210, CFAP91, P4HTM, ZNF462, IAH1, ZNF813, C1orf122, ADGRA3, SPATA7, MIER3, ABHD3, UNC45B, EFEMP1, CIMIP2C, GAS6, ZNF248, ACADSB, CAPSL, MAP1B, TSACC, FAM161A, AMY1A, RBM4B, GPC3, LDAF1, BPIFA3, TDRD5, ECM2, GINM1, PIK3R1, DRC12, ALDH9A1, IFT80, ADHFE1, COLGALT2, MORN5, ODAD4, FAM81A, ZNF367, ABAT, IQCB1, FDX1, MLIP, CPA3, DLC1, PNCK, BBOF1, DRC9, HACL1, DOCK4, ZNF354B, SPIN4, C20orf96, ARMCX1, FNDC7, KCNE2, ZSWIM7, CDIP1, ACAT1, GGPS1, ME1, BNC2, TBC1D19, LRP11, ACOX2, TMEM150C, TULP2, ANKRD24, SATB1, BCAR3, ACCSL, FEZ1, KATNAL2, LMCD1, CEP126, GPSM1, CMBL, ARMCX2, NENF, DYNLRB2, PTGFR, C3orf80, ZNF519, F8, DIRAS2, FOXO1, GUCY1A1, TMEM25, ADGB, PNKD, MLXIPL, TTC8, LMOD1, WDR82, NIT2, MEX3B, GUCY1B1, YWHAQ, SERPINB6, FBXO32, DIXDC1, DNAH9, BEX1, PCP4L1, BTD, SIRAL2, AASS, ETFRF1, TIMP4, FSHR, ADK, ME2, PKN2, AFF3, ZNF32, ECI1, SMARCA1, PBX1, CNTLN, HOXC5, MDH1, P2RX6, NAA38, LGALS4, HOXD8, H2AZ2, CRIM1, PRPS1, DHDH, BTBD3, ELOF1, PDE1A, SLC22A17, LPIN1, C6orf15, ASGR1, COQ2, UQCRH, CDADC1, GLOD4, KLHL29, NPR2, FBXO36, EDNRB, MYH11, NPHP1, TBX2, IGFBP6, HOXA5, CD34, GPX8, SOCS2, DZIP3, RELN, RAB6B, RDM1, CCDC3, ILDR2, OBSL1, RNF112, NDUFS5, USP11, PKD2, ENO4, NDUFA3, BPHL, CCDC28B, WDR86, SUPT3H, TMEM17, ADH1C, MMUT, DDO, ANO1, CDHR4, SIX5, USP2, TTC3, ZNF385B, ACTR3B, DCTN6, BLOC1S1, CCDC90B, EBPL, PPM1K, ASRGL1, DNAAF4, GSPT2, PRCD, LHX9, CPLX2, PLEKHD1, TET1, MTCP1, ANO4, SRP9, GULP1, NQO2, FOLR1, IFT27, CNMD, PDE8A, NEU3, ZNF708, DRC1, MFF, BTG4, CPQ, DYNC2I2, KXD1, ETFB, KIF9, PRDM5, RO60, HINT2, PPARA, MTERF2, MATN2, EPDR1, NRN1, SCARB1, GUK1, ZP3, RTL6, S100B, EDA2R, HEPH, RSPH1, TMEM242, KANK4, CETN3, ZNF616, KLF15, PPP1R14A, RBPMS2, LHCGR, METTL24, DAW1, ZNF277, SPATA33, SCRN1, ABHD14A, INMT, NR1H4, UBXN2B, AKAP7, KLHL8, ATP1A2, OSBPL1A, HMGCS2, SGCE, PAIP2, HLF, ADCY9, CD1D, WDR35, DOC2B, LRRC36, VLDLR, ATRAID, RPL15, CARHSP1, DRC11, IRAG1, BLOC1S5, CETN2, SUOX, SLC38A3, MRPS17, NGLY1, RIMOC1, AGR3, CFAP251, FADS1, H1-8, SPIN2A, RSPO1, SLC14A1, GSTT2, TBC1D32, SNCG, LRRN4, NICN1, ATP12A, KCNMB2, MKX, PLSCR4, AR, FAM229B, RGS7, MTCL1, PHF13, CMSS1, ACAA2, ZCCHC3, NEK5, PEX2, GOLM2, NSMAF, HSPA2, DMAC2L, ZFTA, CRYL1, EML1, TXNDC2, RHOBTB1, ICE2, HLA-DOB, ITIH5, TMEM212, RGS2, ACAD8, SIRT5, PIERCE1, SMARCD3, CFAP141, ORC5, SCG5, FAM216A, ARHGAP29, CYP19A1, DECR1, MED31, DRC3, SLF1, PANK1, TCEAL9, ZDHHC1, CTSF, ARHGAP6, TRDN, PDE5A, MAK, KLHL4, ECH1, KIZ, ZMYND10, EPHX2, HSD17B8, PAK3, RPS6KA6, CHCHD7, ZFP2, SALL2, KCTD14, CFAP418, RABL2A, IGFBP5, NKIRAS1, ARMC3, GSTK1, LGALS2, BOC, PCMTD2, GNAI1, ST3GAL5, NCALD, DEPTOR, CFAP65, USE1, IFT56, APOA4, LTBP1, HTRA1, CHST8, PPARG, H2BC21, CACNB2, ZBTB20, MAP1LC3A, HAO2, PDK4, POLN, GDF9, ARHGAP5, ARSK, BBS7, JAM3, PRR18, GABRA3, MTX3, PON1, IVD, PJA2, DNAI1, ART3, EPHB6, PHYHIP, MEF2C, ABHD14B, PACRG, DRC2, UPK1B, SERPINB9, PFN2, GLB1L2, HIBADH, TENM3, PPIL6, CYP11A1, PGM2L1, MYLK, MANF, HOXC4, ID3, SIRT3, SLC25A35, BBS5, ATOSA, ANKRD42, TMEM8B, ALB, PWWP3B, GAMT, FHL1, HAUS7, CYP4F12, WT1
